Paper: PMC11893976
Gene lists read by software from the paper's tables and supplementary files (Rummagene). Names were converted to human gene symbols, whatever the organism studied; row order is not kept.

Column: vlaf008.nxml-Table_1-Target
Genes (10): BCL6, CD19, CD4, CD44, GATA3, IL10, IL13, IL4, KDM6A, TBX21
